Paper: PMC11176194
Source: Rummagene, which extracts columns of genes from supplementary tables. Genes are given as human symbols even where the study used another organism, and not in the table's order.

Column: 41598_2024_64412_MOESM2_ESM.pdf-0-Gene
Genes (6): GAPDH, CASP9, BCL2L11, ATF6, BCL2L1, EIF2S1
